Paper: PMC4487364
Source: Rummagene, which extracts columns of genes from supplementary tables. Genes are given as human symbols even where the study used another organism, and not in the table's order.

Column: v1.xml-Table_5-Deletions
Genes (10): ARID1B CACNA1B DLG4 DOC2A APBA3 AKT3 COL4A1 AGRN ARHGEF7 DVL1

Column: v1.xml-Table_5-Unnamed_1
Genes (10): MAPK3 FGF14 KCNJ3 JAKMIP1 EFNB3 KIF5C GALR1 GABARAP EGR3 GRIN1

Column: v1.xml-Table_5-Unnamed_2
Genes (9): P2RX5 MBD5 MBP NLGN2 PAFAH1B1 P2RX1 MAPK8IP2 MYH10 NIPA1

Column: v1.xml-Table_5-Unnamed_3
Genes (8): SH3GL1 PRKCZ PRKN PI4KA SOX6 PPP3CC PURA PMP22
